Paper: PMC10303023
Gene lists read by software from the paper's tables and supplementary files (Rummagene). Names were converted to human gene symbols, whatever the organism studied; row order is not kept.

Column: pharmaceutics-15-01636.pdf-1-F3
Genes (6): ATP5PF F10 F5 F7 F8 F9
